Paper: PMC2262142
Gene lists read by software from the paper's tables and supplementary files (Rummagene). Names were converted to human gene symbols, whatever the organism studied; row order is not kept.

Column: pone.0001770.s004.xls-Sheet2-Unnamed_2
Caption: Only 2 genes were down-regulated (including collagen type I) (Supporting information Fig. S1 and **Table S1**)  All significantly differential expression of 123 genes of HUVECs induced by betagamma-CAT, as listed in Excel file.(0.03 MB XLS)  Click here for additional data file
Genes (78): ADAMTS1, APOLD1, ATF3, BABAM2, BCL2A1, BHLHE40, BIRC3, CCL20, CCL4, CD83, CEBPD, COL1A1, CSF2, CSRNP1, CXCL1, CXCL2, CXCL3, CXCL8, DDIT3, DDIT4, DUSP1, DUSP10, DUSP2, DUSP5, DUSP6, EGR1, EGR2, EGR3, EGR4, F3, FOS, FOSB, GEM, HES1, IFI30, IL1A, IL1B, IL1RN, IL6, ITPR1, JUN, KCNJ2, KDM6B, KITLG, KLF10, KLF2, KLF4, LIF, MCL1, MMP12, MMP9, NFKB1, NFKBIZ, NR4A1, NR4A2, NR4A3, PER1, PHLDA1, PMAIP1, PPP1R15A, PTHLH, RCAN1, RGS2, RRAD, S100A10, SELE, SMAD6, SOCS3, SPP1, STC1, SYNE1, TNFAIP3, TNFSF15, TRIB1, TSLP, TYROBP, ZC3H12A, ZFP36
